Paper: PMC3375097
Source: Rummagene, which extracts columns of genes from supplementary tables. Genes are given as human symbols even where the study used another organism, and not in the table's order.

Column: MI2012-740987.nxml--Systematic_name; MI2012-740987.pdf-0-Unnamed_0
Caption: receptor for seven structurally related ELR+ chemokines: CXCL1, CXCL2, CXCL3, CXCL6, and CXCL8 (see **Table 1**)  CXCR2 ligands in mice and humansCXCL1CXCL2CXCL3CXCL5CXCL6CXCL7CXCL8
Genes (7): CXCL5 PPBP CXCL2 CXCL8 CXCL3 CXCL1 CXCL6
